Gene lists read by software from the paper's tables and supplementary files (Rummagene). Names were converted to human gene symbols, whatever the organism studied; row order is not kept.

Genes (12): SERPINA1 SERPINC1 AHSG APOC3 FGG JCHAIN HPX CP HBA2 CD5L GC HBD
Column: IJPA-16-11.nxml--Gene_name
Caption: LC-MS/MS are shown in Fig. 3. More details about identified proteins are shown in **Table 1**  Details of different protein spots which identified in patients6MPSGCIGJAHSGCD5LFGGAPOC3HPXSERPINA1SERPINC1CPHBDHBA2

Paper: PMC7988678
